Paper: PMC11609146
Gene lists read by software from the paper's tables and supplementary files (Rummagene). Names were converted to human gene symbols, whatever the organism studied; row order is not kept.

Column: cdr-7-47.nxml-Table_2-Genes
Genes (38): ZRANB1, STK33, ZDHHC8, POLQ, ALDH1A3, CEBPB, METTL16, NEDD4L, ATF3, PDK4, SLC7A11, SCD5, METTL3, USP20, GGT1, ABCC5, TRIM33, TRIM21, TCF4, PRR11, ERBB2, ACSL1, NSUN2, PROM2, DUSP4, SLC27A4, ATF4, DPP9, RBCK1, SOX2, SF3B1, SCD, CD276, CYBB, CBS, MCOLN1, MT1G, SOX13
